Gene lists read by software from the paper's tables and supplementary files (Rummagene). Names were converted to human gene symbols, whatever the organism studied; row order is not kept.

Genes (6): UCP1 UCP2 PPARGC1A MICU1 MICU2 UCP3
Column: cimb-48-00001.nxml-Table_1-Gene; cimb-48-00001.nxml-Table_3-Target_Gene

Paper: PMC12840033
